Paper: PMC6244407
Gene lists read by software from the paper's tables and supplementary files (Rummagene). Names were converted to human gene symbols, whatever the organism studied; row order is not kept.

Column: 41431_2018_218_MOESM1_ESM.xlsx-Sheet1-Supplementary_Table_S1_List_of_genes_on_HEarSeq4_panel
Caption: Santa Clara, CA, USA. The list of genes and miRNAs appears in Supplementary Table **S1**  Supplementary Table S1
Genes (357): DIO3, TBX10, EPS8, MYO1C, KIF3A, CISD2, GPX1, TSHR, POU3F4, PRRX1, KIT, ERCC5, OTOG, PRRX2, BDP1, NEUROD1, SOD1, GRID1, PAX8, KCNQ1, ACTB, CELSR1, SOX10, RARG, ADIPOQ, GSTM1, DLX1, LHX3, EYA4, GBX2, GJB1, CLIC5, SFMBT2, CDKN2D, SLC17A8, STRC, ELMOD1, FIGN, PTPRQ, HMX2, ALG10B, PTEN, TRIOBP, DIO2, RPL38, VANGL2, CEACAM16, TMC1, CDKN1B, MPV17, SLC12A6, FSCN2, HAL, KCNJ10, BMP4, ATP6V1B1, EYA1, CDC42, BLOC1S6, AP3D1, GSDME, ATF2, NOX3, NAV2, MTAP, CACNA1D, SIX1, EDN3, ACAN, PNOC, SIX5, HMX3, DSPP, GFI1, SOBP, MYO15A, ERCC4, POU1F1, PMP22, HSD17B4, P3H1, USH2A, NFKB1, ATG4B, NOG, POLR1D, COCH, OTOF, OTOGL, OTOA, HGF, SFSWAP, DLX5, DDB2, BBS4, BCR, SLC26A4, DDR1, POU4F1, MKKS, CRYM, FOXO3, BSN, COL9A3, TPRN, CHRNA9, MARVELD2, NEU1, BCS1L, COL4A3, KCNE1, GRXCR1, SOX2, THRB, NGFR, PTK7, SLC12A7, FGFR3, ESR2, QKI, CHD7, WHRN, ALMS1, DUOX2, TSPEAR, MAFB, ADCY1, MYO1A, HOXB1, ERCC3, SUN1, RARA, EPHB1, NF1, NECTIN1, CABP2, ATP8B1, ADGRV1, FOXG1, CGA, CLCC1, POU4F3, GPSM2, POLR1C, FGF3, FBXO2, GSTT1, DVL3, GJB6, NTN1, APAF1, BLOC1S5, TUB, SPTBN4, EPHB2, TBL1X, CASP3, LARGE1, GRHL2, COL9A2, IRS1, SNAI2, BBS1, EFNB2, LHFPL5, ELMOD3, IFT88, COL11A2, MYO6, COL4A5, CACNB2, PAX2, SMPX, KARS1, FZD4, GATA3, USH1C, SMS, XPA, SLC17A3, BDNF, SERPINB6, PROP1, FGFR2, LRIG1, TBCE, EPHB3, NTRK3, SLC4A11, RET, SLC1A3, DMD, MECOM, JAG1, CHRNB2, CLDN14, PNPT1, MCOLN3, MYH14, TGFA, MYO7A, ARSA, NOXO1, COL9A1, OTX1, TMIE, CS, LOXHD1, SCARB2, ERBB4, TECTA, P2RX2, PKD1, ERCC1, OTX2, PDZD7, LRIG3, EPS8L2, RDX, BARHL1, ST3GAL5, TGFB2, XPC, CAMLG, HOMER2, OTOR, TIMM8A, FAS, CLNS1A, GSTP1, GJA1, CKB, FZD6, IGF1, ABR, POLH, FGF20, TMPRSS3, MSRB3, HARS2, OXGR1, ZEB1, PAX3, LMO4, TBX15, PRPS1, TNFRSF11B, COL4A6, ATP2B2, SLC19A2, LMX1A, CIB2, NR4A3, FOXI1, SLC30A4, CLDN9, DVL1, NR2F1, CLPP, TCOF1, CATSPER2, BSND, SLC4A7, WFS1, NTRK2, HOXA2, GJB3, HES1, ESPN, TJP2, IRS2, SRRM4, MAP1A, TRPV4, LFNG, SALL1, COL4A4, CPLX1, TBC1D24, AQP4, GJB4, GRXCR2, TNC, GATA2, HOXA1, ERCC2, LAMA2, PSAP, DIAPH3, OTOS, CLRN1, MBP, ISL1, FGFR1, PHEX, MOS, KCNMA1, SPRY2, FBXO11, THRA, KCNQ4, SYNE4, SEMA3E, S1PR2, NTF3, RARB, TBX18, GJB2, NECTIN3, MIF, ACTG1, SOX9, MYH9, EMX2, TPO, MITF, GJC3, LARS2, ESRRB, OTOP1, ATP6V0A4, EPHA4, JAG2, DIAPH1, UCN, LRIG2, COL11A1, TNF, SCRIB, NDP, FZD3, OC90, SLC26A5, CACNG2, TMPRSS5, BCL2, ATOH1, EDNRB, MYO1F, CLDN11, NOTCH1, LRP2, CCDC50, ITGA8, PCDH15, GUSB, DVL2, GIPC3, SLC12A2, HES5, CDH23, MYO3A, COL2A1, TBX1, AXIN1, COL1A1, RBPJ
